Paper: PMC11142252
Gene lists read by software from the paper's tables and supplementary files (Rummagene). Names were converted to human gene symbols, whatever the organism studied; row order is not kept.

Column: media-1.pdf-0-Gene
Genes (10): DHX58 ATF3 CXCL10 CXCL11 OASL MX1 IFIT2 CMPK2 HERC5 RIGI
